Paper: PMC11152458
Gene lists read by software from the paper's tables and supplementary files (Rummagene). Names were converted to human gene symbols, whatever the organism studied; row order is not kept.

Column: v319.xml-TABLE_1-Unnamed_0
Genes (9): BCAP31, FA2H, KMT2B, SGCE, THAP1, TOR1A, TUBB4A, VPS16, YY1
